Gene lists read by software from the paper's tables and supplementary files (Rummagene). Names were converted to human gene symbols, whatever the organism studied; row order is not kept.

Genes (15): AHR, ALDH1A1, ALDH1A2, ESR1, ESR2, IDO1, IDO2, IL10, IL17A, IL17F, IL22, IL6, TGFB1, TGFB2, TGFB3
Column: v1.xml-Table_I-Unnamed_0

Paper: PMC7534534
